Paper: PMC9822106 (part 71 of 178)
Source: Rummagene, which extracts columns of genes from supplementary tables. Genes are given as human symbols even where the study used another organism, and not in the table's order.

Column: pcbi.1010761.s009.xlsx-Epi_GEMs-V1135
Genes (47): CHD8, CD200, USP38, FILIP1L, SAXO6, WWP2, ACYP2, CTSO, FAM53B, ANKH, RAPGEF1, EPS8L1, ZRANB1, CDKN1C, GPS2, SLC30A1, ZMYM3, MTG1, PLEKHA2, RBM33, LAYN, WDR73, MIB1, OLR1, TYROBP, MAGEH1, MIDEAS, PYROXD2, SCG5, SLC38A10, BACH1, ANKRD13A, IREB2, ANGPTL2, POLK, FRS3, VPS13D, CCNB1, SH2B1, CNPPD1, CDK6, BLNK, SAMD4A, TBC1D2B, ACTA1, HSPH1, RAB8B

Column: pcbi.1010761.s009.xlsx-Epi_GEMs-V1136
Genes (46): EML2, LSM14B, ATP8B2, OTUD7B, GFOD1, TIA1, EGR2, BACH1, HEATR5B, KLHL36, ASB7, MACIR, ALG11, HDDC3, PARP8, APH1B, RAD51D, RNF214, RCAN1, FAM13C, YJU2B, UBE4B, CNOT8, RBM12B, ANKZF1, BCOR, PRKAR2A, CDK11A, ATP10D, TPP2, PIP4P2, HEY1, FAM91A1, PIGB, IKBKB, ARHGAP11B, AGER, MBNL3, C18orf32, ZBTB20, TNFRSF18, NDE1, ZNG1E, LGALS8, LYST, RETREG1

Column: pcbi.1010761.s009.xlsx-Epi_GEMs-V1137
Genes (44): NR2F2, GM2A, NCBP3, KIAA0232, MYL2, TLNRD1, KIN, APOE, ARHGEF37, USF3, IGSF22, HCFC1, VMAC, RNF41, WHRN, JAKMIP2, YTHDF3, PIBF1, CYB561D2, CHI3L2, ZNF516, HSPA1L, DUSP28, ARFGEF1, SF3B3, FEM1B, EHMT1, ORC2, BICDL1, CITED2, R3HDM1, RBM12, DHX40, EIF4E3, PLK2, USP11, DIAPH2, UGCG, FAM25A, ERAP1, AFAP1L2, TMEM65, DNAJC13, CLK4

Column: pcbi.1010761.s009.xlsx-Epi_GEMs-V1138
Genes (43): GCNT2, DDX39B, SSBP2, CCDC80, CCDC82, SOX9, TXNDC11, NBPF14, FAM25A, SEC24D, MIDN, CDADC1, CD163, BAMBI, ZNF142, TXNIP, PCMTD2, LZTR1, RPAP2, TBCD, KDM3A, CD8B, TMEM144, C1QB, SLA, KLF2, ITGAM, ZNF678, CTSS, HOPX, SRPX, TRIM4, ARHGAP27, POGZ, ATXN7L3B, LACTB, HOXB2, IRF9, PI4KB, THAP6, ZBED4, GPR65, H2BC11

Column: pcbi.1010761.s009.xlsx-Epi_GEMs-V1139
Genes (44): MPV17L, ATP2A3, RRN3, CAVIN3, PATL2, SCAF8, CFL2, PIK3R1, MGA, HTRA1, HBA1, IDNK, CNOT10, METTL18, SIRPG, SH2B1, MIIP, STAM, SLF2, FBXW4, BMP2K, TMEM167B, RUFY2, MADD, INSIG1, DAAM1, FBN2, RBM45, INO80D, TBK1, RENBP, FBXO33, AFF1, IREB2, HCFC2, G2E3, CXCL3, PRRC2B, STRN3, TMUB2, SMAD4, PTGS2, METTL22, LRP2BP

Column: pcbi.1010761.s009.xlsx-Epi_GEMs-V1140
Genes (44): PCGF3, CD68, FBXW4, IP6K1, GPANK1, FBXL20, SHTN1, PARP6, RDH11, PRKAR2B, P4HA2, ASPN, GPNMB, PNPLA2, SLC25A53, SGSH, XKR8, MTMR12, CACUL1, SYNE3, MBD6, ZC3H4, NUFIP2, AGFG1, FOXJ3, PDCD1, BBS2, THBS1, SLC25A38, ANKRD55, ITCH, CXCL6, OXNAD1, LARP4B, PARD6B, LSR, ATMIN, TSC22D2, RRAS2, TRIM52, MIDN, RNF214, C6orf47, AGR2

Column: pcbi.1010761.s009.xlsx-Epi_GEMs-V1141
Genes (45): HUS1, PPFIBP1, OPA1, KRT75, RABL2B, RERE, ZBTB24, JMJD6, ACP3, CDADC1, ASPSCR1, ZNF141, HSP90AA1, KLHL36, TOR1AIP1, MIDEAS, AP1M1, ABHD3, PRXL2A, PLA2G7, PLOD2, KCNMB3, TESC, ACP6, H2AC20, SERPINA1, DDIT4, PPP2R5A, GCC1, CAPN3, PLCE1, ITGAX, DLG1, ZNF16, CATSPER2, MYOM2, ZNF644, SH3BGRL2, RUNX1, PPP3R1, PIAS2, MED13, PPM1M, CREBZF, PDS5B

Column: pcbi.1010761.s009.xlsx-Epi_GEMs-V1142
Genes (43): NUAK1, ENTPD4, AKNA, MYL11, NUP160, VPS33B, PBX3, THSD1, PLBD1, PRKAG2, KHDC4, MALT1, PAPPA, RAB13, SPATA20, CLASRP, EHMT2, DNAAF9, SLF1, MXRA5, LATS1, IFIT5, RNF44, KDM2A, ZNF780B, ZNF101, USP33, NIPAL3, EPCIP, BLOC1S6, MCOLN1, ABCD4, MAP3K8, CFAP20, TNFSF12, ECM2, LTA4H, CDK5R1, LETM2, RASSF3, AFTPH, FAM167B, ATXN7L1

Column: pcbi.1010761.s009.xlsx-Epi_GEMs-V1143
Genes (43): UACA, ARB2A, CCNYL1, GARIN2, IRAG2, ZKSCAN1, C21orf91, ZNF502, STXBP2, SNX10, GPX2, CLEC7A, TMEM191C, LMCD1, LTA4H, RBM27, TTC13, UBE4A, KDM4B, NXF1, CCL4, CLIC5, HES4, NBEAL2, UBLCP1, NUDCD3, SYMPK, RALGDS, SEC31B, LYST, TRAF1, PLAC9, ZSWIM4, G2E3, ZNF407, TMEM192, H2AX, CAMK1D, DUSP14, ATP13A2, SHISAL2A, YJU2B, NIBAN2

Column: pcbi.1010761.s009.xlsx-Epi_GEMs-V1144
Genes (44): ZNF155, AGO2, TRAPPC9, HERC1, FAM193B, MXI1, NPW, KBTBD2, DSG3, SHISAL2A, ATG13, C2CD5, SLC30A1, ELMO1, ZBTB48, ITGB8, POU2F1, ARID1B, ANGEL2, ARHGAP35, TRIM33, ZNF225, SNX13, NID1, RHOJ, SPRR2F, LRP1, WDR11, RNGTT, LAMB2, FBXW7, SUSD6, ARMCX3, IRAK1, BBIP1, SMCO4, S100A16, ZNF592, PLCB2, KDM7A, SSX2IP, FRAT1, WIPF3, LOXL2

Column: pcbi.1010761.s009.xlsx-Epi_GEMs-V1145
Genes (45): CNKSR3, KLF12, ZNF420, EVI5, MED13, EIF5AL1, SPIB, SF3A2, TRIOBP, SIN3A, APOBEC3C, NFKB1, RNF214, CPD, SMIM8, DIPK2B, AP5Z1, H4C16, WDFY3, YTHDC2, SGSH, SRF, STEAP1, CCDC142, METTL4, ZNF267, ESF1, NMB, CXCL9, KIF3A, SIRPA, ZBTB7B, THAP2, NUMA1, SLC7A6, ZMYM6, TBCCD1, PRR7, B3GALT4, AGFG2, EED, DENND5A, KDM5C, DUSP2, ATR

Column: pcbi.1010761.s009.xlsx-Epi_GEMs-V1146
Genes (48): TLE1, PLA2G6, CDC42EP4, KAT6A, ZNF699, PABPC3, SLC7A6OS, AGO1, IFIT5, PLXNA3, DENND4B, KLHL24, DHRS1, NAA16, LY75, TMEM229B, ZNF493, TRIM14, ATOSA, SUPT6H, ZNF254, MBOAT1, NOTCH2, TAGAP, AGAP2, VIRMA, CFL2, EPHB6, SLC9A9, POU5F2, DYNC2I1, ATG14, AGR2, POLR2A, UBA1, ZNF75D, H3C10, THBS1, TMEM144, ACAA2, MBD5, SAP30, XRN1, SGMS1, RFFL, FCSK, IFIT2, LENG8

Column: pcbi.1010761.s009.xlsx-Epi_GEMs-V1147
Genes (44): ZNF628, ZNF121, MACIR, ARHGEF37, IRS2, APP, UGGT1, FAM219B, MOSPD2, ARFGEF1, SCRN2, CLCA4, MYSM1, CDK13, FAM221A, ZNF692, ARL14EP, NPIPB5, SDR39U1, ARL8B, MAP9, SORD, SEC23A, NEO1, LAT2, INPP4A, PLTP, ELL2, DYNLL2, WDR37, C15orf40, KCTD2, NPRL2, FLVCR2, FHIP2A, CYB5D1, ME2, ARAP2, LMBR1L, ABHD2, TOP3A, ZNF160, S1PR2, AP1M1

Column: pcbi.1010761.s009.xlsx-Epi_GEMs-V1148
Genes (44): THEM4, ANAPC1, ALG12, KRT7, NXPH4, TMEM91, NT5C2, MIDN, TET3, GPCPD1, ADGRL4, FAM8A1, CKS2, DCAF1, SCRN2, ZNF787, BAG5, RDH13, PRSS8, ERCC6L2, NF1, FAS, PDE4D, RHBDF2, GLIPR2, KLHL12, TRMT10B, TXNDC16, GPANK1, BTN2A1, NXPE3, TRIOBP, SPINK2, RAPGEF1, ZNF222, HPGD, ATP6V0A1, HNRNPUL2, BICC1, EXOSC6, NAPB, COG3, CLASP2, HIF1AN

Column: pcbi.1010761.s009.xlsx-Epi_GEMs-V1149
Genes (46): ZNFX1, CDK17, IKZF3, PLEKHH2, HCFC1, CCPG1, USP18, NSF, BMF, TMEM170B, MGRN1, LBH, ZMYND11, ZNF385A, STX1A, PRKAG2, SENP6, ZDHHC18, RCHY1, MSH3, TMEM86B, NOTCH2, ARL17B, PIBF1, TBC1D4, CERT1, AP5B1, RYBP, HSD17B7, SIRAL2, MAPKAPK2, IL21R, TIMP1, COL12A1, PPFIA1, ZNF37A, YY2, HMOX1, FAM91A1, INPPL1, ZNF345, NKAPD1, AARSD1, GPR15LG, CYSLTR1, LGALS2

Column: pcbi.1010761.s009.xlsx-Epi_GEMs-V1150
Genes (42): VPS11, CYGB, TBC1D31, NBPF20, ZNF518A, COQ10A, QRICH1, LRRC32, INPP5A, TSPAN13, FAM110A, MAP3K12, ARAP2, MROH8, XCL1, ISG20, TRIM33, RESF1, ZNF467, RAB3D, MRI1, RHPN1, MICAL1, EPHA1, ZFPM1, TLE1, ARRDC3, CDK6, VIM, ADCY4, PPP6R3, DSP, XPO6, FGFBP3, THAP5, ZNF419, ITPRIP, CSF2RB, XPA, TRAPPC2, BROX, TRIP12

Column: pcbi.1010761.s009.xlsx-Epi_GEMs-V1151
Genes (48): RXRB, STX12, VSIG4, NOP9, ACOT4, RUNX1, ALG12, CCDC71L, PTX3, HELZ, DAPK2, SESTD1, ECD, TRAPPC8, SS18L1, PPP4R3B, RNF169, GPS2, CLDN5, HAUS2, SMG7, ZNF680, ME2, MAP3K7CL, ZSCAN9, ABR, USE1, MATN2, ZNF468, FOXP4, DYNLT2, ARID4A, ZBTB1, TF, CBX7, SCAPER, TMEM170A, ZNF117, KLHL12, ZBTB34, CCDC82, ZBTB21, PGPEP1, ARHGEF3, SHLD2, TFPI2, TIE1, GALT

Column: pcbi.1010761.s009.xlsx-Epi_GEMs-V1152
Genes (49): GK5, NFKB1, STX17, ZBTB44, CD83, KDM2A, C18orf32, BCOR, MLLT6, LRRC14, ZNF440, ZNF181, EEIG2, TNNC2, SENP5, NADSYN1, TOM1, GPR65, FLVCR2, MYSM1, RNF138, CD300E, SEC23A, SPIB, SGSH, MED23, CCAR2, PODXL, ALDH2, ENGASE, PCSK1N, POLL, TXNRD1, TCF4, CHRNB1, SNX10, ADTRP, KCTD13, KBTBD2, CXCL10, TBL1X, ZNF677, ST3GAL6, PPP1R12B, TUT7, KIN, TASOR, FBXL3, APOBEC3F

Column: pcbi.1010761.s009.xlsx-Epi_GEMs-V1153
Genes (49): CTSL, C17orf67, SBF1, FZD3, PPP1R3B, NIPAL3, ACLY, ELMO2, BRICD5, STAT6, MTMR3, PPM1N, PPP1R12C, RNF39, SC5D, CUL2, ORMDL3, PCDH1, CRISPLD2, MCTP1, EFHC1, PDPK1, ZNF776, FOXO1, NOTCH3, AP4B1, IL13RA2, BOD1L1, DTX3, CD244, PPP1R3F, ARHGEF3, WDFY3, TTYH3, FGD2, TMEM135, LBH, DHX38, RNF113A, GPR137B, SH2D3A, YOD1, NRIP1, NRP1, POLM, CLIC3, KIAA0319L, HCAR3, H4C16

Column: pcbi.1010761.s009.xlsx-Epi_GEMs-V1154
Genes (43): SNRK, ABCA4, TNRC6A, ZNF224, CUTC, PUM1, ARSD, RUNX2, AQR, FABP5, ZNF841, HOOK3, RAD9A, CHUK, BRPF3, MIIP, MAP4K4, KANSL1L, KLHL12, NECTIN4, TFE3, TBC1D10B, IKZF4, STAM2, TUT1, CDKN2C, CDS2, MAPRE2, ZNF549, TC2N, KLHL27, FOXO4, ADCY4, FANCB, RNF103, MIEF1, RNF146, EIF5AL1, ARL11, SBF2, RASSF2, PIP4P2, RASGRP3

Column: pcbi.1010761.s009.xlsx-Epi_GEMs-V1155
Genes (44): SETD7, CD68, SECTM1, EPCIP, NPPC, TUBD1, LYG2, MEI1, TSLIG3C, MTF1, MTMR9, RCBTB2, RREB1, ZNF615, ATP6V0A1, SMCO4, CISH, FBXO21, ANKHD1, ARB2A, PTPRO, NAA16, SRPX, NCBP3, CLCA2, CSF1, JOSD1, DYRK1B, AKAP12, WDR83, UHRF2, CNTNAP3B, DZIP3, SOS2, FAM193B, ZNF267, GCLM, NOL9, NOL12, MEGF9, PLAG1, EHMT1, ARHGAP25, TCEANC

Column: pcbi.1010761.s009.xlsx-Epi_GEMs-V1156
Genes (45): EGR2, RPRD2, MRI1, ATOSB, DDHD1, DENND6A, PXDN, LRP1, TSLIG3C, F2R, LENG1, NPL, SETD5, H2BC11, POU2F2, EDN1, TMEM164, SSH1, CXorf38, ZBTB34, DAPK2, GDF11, LIMD1, NUDT19, KSR1, FBXO38, PRCD, FEM1C, IL17RA, TTBK2, IL36RN, MAPDA, HSPA1A, STAU2, RABGAP1, PRRC2B, SMC1A, FOXO3, CCNT2, H1-2, AP3S2, PIBF1, RARRES2, ACSF3, ADA

Column: pcbi.1010761.s009.xlsx-Epi_GEMs-V1157
Genes (45): ITGA2, CPSF7, NPIPB15, RDH5, NPTN, OMA1, FAM169A, CRTC3, CREB3L2, SPARC, OAS2, LDLRAP1, POLR2A, LY75, NF1, CCNYL1, EPS15L1, EVI5, ASPM, CYP2R1, LAMP3, TIPE1, MCM9, MED29, RPP21, ZMYM5, TK2, SLC25A24, CARF, CMIP, FAM91A1, DBF4, ZNF692, H3C10, SELP, SH2D3A, BKGD, ATG14, RBM14, CCSAP, MSL1, MAP4K2, TCTN3, SNRK, TMEM144

Column: pcbi.1010761.s009.xlsx-Epi_GEMs-V1158
Genes (42): RNF103, AP5M1, HMGCS1, CCL4L2, CUTC, ZNF329, HSH2D, NEK4, AMMECR1, DGKA, TMEM181, ZNF821, RGCC, CEP78, MAGIX, SEMA3B, MRNIP, MAP3K7CL, FBXW4, CIITA, H3C10, ZNF646, RNF4, PABIR3, TUBE1, BMAL1, PPP1R10, SAMTOR, ST8SIA1, CWF19L1, PROCA1, IRGQ, NSG1, TMTC2, SCAPER, IST1, NUP160, ABCB7, DYNC1LI2, DCAF15, H2AZ1, LIF

Column: pcbi.1010761.s009.xlsx-Epi_GEMs-V1159
Genes (45): NBPF14, SF3B3, PGGHG, ZNF689, BMF, ARHGEF3, HSPH1, PRKRIP1, TPP2, PATJ, CNOT9, AP4S1, GDPGP1, SELENON, PPIP5K2, KREMEN2, ZNF586, FHIP2A, WDR83, SLC35E2B, CAAP1, DIP2B, RAP2C, SLC8B1, CXCL6, WWTR1, STYX, CCN1, PGAP6, KCNK5, ZNF383, PPM1L, LARP4B, MAN2B2, LINS1, CRCP, NHSL2, KIAA0319L, UBA7, ASGR1, CRIP2, CPEB3, CCDC174, RAB2B, ZDHHC7

Column: pcbi.1010761.s009.xlsx-Epi_GEMs-V1160
Genes (45): CCNK, ANKHD1, ERMP1, NR2F2, ZNF33A, ARHGEF6, RFX2, CORO7, FMO4, MYL9, TMCO6, CABIN1, COA6, FGFBP3, DOCK5, CEP350, NQO1, KIAA0586, TAS2R14, ZNF117, INPP5A, DHX38, DNAJB4, TMEM65, ADAP2, VCPIP1, CPNE2, PDPK1, ZNF292, GIGYF1, CIDEB, GPX3, STIM1, SUSD6, MYL2, EID3, CREBZF, PPP1R12C, CSTF2T, RPS6KB1, FAM193B, TLE4, STK24, ZNF550, GAPVD1

Column: pcbi.1010761.s009.xlsx-Epi_GEMs-V1161
Genes (44): HEXIM1, MIEF1, NCCRP1, SLC31A2, BCO2, NEK9, AGPAT3, CBX7, URGCP, WWP1, RPA1, SLC35A1, CLCN7, PLA2G2A, ARHGAP1, ZNF451, ATAD2B, HSPG2, TASOR, ACLY, SBSN, SHLD2, JAG1, MFAP2, NFKBIB, VPS41, GMEB1, CKS2, HMGCS1, THBS4, MMGT1, RGS14, KMT5B, FBF1, TMEM255B, DSTYK, ANKRD13A, GBP5, THEM4, FCGR2A, ZNF211, PRR5, ATXN2, SRGAP3

Column: pcbi.1010761.s009.xlsx-Epi_GEMs-V1162
Genes (45): GSDMB, KIAA0319L, HTT, ETV2, KLHL21, SETD4, MT1F, BAHD1, MAPRE2, SPRR2F, OTUD7B, KLHL36, ZSCAN5A, ZNF563, IP6K1, GPM6B, ALG6, EGFL7, ALG13, RNF38, ATP13A2, MMP1, ESCO1, CCNY, NF1, ANKRD35, UNK, THAP12, WDR11, TSLIG3B, EFR3A, CRTC3, TBC1D14, RAB21, USPL1, FAM13A, SPOP, MNMIP1, EIF2AK3, OTUD7A, TSHZ1, CAMK2G, TTC22, ADCY7, MXI1

Column: pcbi.1010761.s009.xlsx-Epi_GEMs-V1163
Genes (43): SLC2A6, OAS1, ULK3, BMF, MED17, CENPV, TAPBPL, MID1IP1, STXBP3, MFSD11, ANKZF1, SNN, AP1S2, DDX39B, SMG7, MAGEE1, RNF157, C6orf132, LYST, HEG1, RNF168, EPB41L3, CARF, PPOX, RCBTB1, ABAT, SMAD5, RNF216, SERPINI1, TMEM170A, C9orf72, PPP1R10, MIGA1, ZNF480, XYLT1, SNRK, PLCXD1, ZNF606, SLC2A4RG, ARHGAP1, CGAS, CPEB2, KDM3B

Column: pcbi.1010761.s009.xlsx-Epi_GEMs-V1164
Genes (44): RSKR, BMAL1, CWF19L2, CLSTN1, NPLOC4, NFAM1, NCOA1, USP28, ZNF12, PRCD, ZNF407, KSR1, ZNF680, CAMK1, MADD, TLR2, RHBDD1, BCL2A1, WDR11, ARSG, DPP8, MMP11, ANKS3, D2HGDH, ATAD2, TM4SF1, SNX13, NRIP1, OSBPL5, CCNL2, SLC35E1, PRKAG2, DGKA, NRDE2, UBN2, STAT4, B3GALT4, NPRL2, SEC24B, SGIP1, PANK2, PATL1, PLAC8, ACKR4

Column: pcbi.1010761.s009.xlsx-Epi_GEMs-V1165
Genes (46): MAP2K6, LIX1L, PHC3, GOLGB1, PPP1R12C, ABHD2, TMEM229B, GPR137B, HERC4, PKIG, GMEB1, AP4S1, RAB33B, SOX18, TMEM33, ZNF540, FBXO28, SMARCC2, ZBTB49, NCOA6, LATS1, KMT2B, PANK2, SECTM1, WDR73, P2RX7, PIK3C2B, PDS5A, RECQL, SMIM8, PRCP, ZNF74, PDE4D, RAD54L2, SLC43A2, ZHX3, SLF2, KRT1, CSKMT, SSBP2, TRAPPC11, OXR1, USE1, LPCAT4, MIEF1, HARBI1

Column: pcbi.1010761.s009.xlsx-Epi_GEMs-V1166
Genes (44): GATAD1, CCN2, THBS1, SH2D3A, AP3S2, AGFG1, PDP1, EPB42, DKK1, LHPP, CRY1, ZNFX1, KIF21A, GSTM3, SPTLC2, LRP1, ANKRD17, PLEKHA1, CRTC3, CLIC3, C1QTNF3, SERPINB3, LAMB1, SYNPO, DNAJB4, ABHD17A, NBPF9, ZC3H4, AP1G1, NLRX1, NSUN5, ZNF33A, PURA, RNF144B, SLC2A13, INTS8, DGCR8, CARNMT1, LRCH3, PSMA6, ZNF766, H2BC21, PUM2, ARFGEF1

Column: pcbi.1010761.s009.xlsx-Epi_GEMs-V1167
Genes (48): ARMC5, RAPGEF2, TTPAL, GAK, SMAD4, PIK3R1, HIPK1, CARNMT1, TCOF1, DTX3L, FRY, KLK10, NBN, ZNF281, GNG4, DENND4C, CEP170, UNC13D, BCAM, ST6GALNAC6, INTS6L, TENT4A, PPP1R12B, HMG20A, SH2D3C, FBXL5, SUPV3L1, FMR1, ESYT2, MKLN1, MZB1, ARL17A, KIAA0232, ABHD13, BAMBI, UHRF2, STATH, SETD5, MPV17L, CYP4V2, ZC3H12A, SETD1B, KLHL24, AKAP8, SYNGR1, RASSF4, KAT6B, PRR14L

Column: pcbi.1010761.s009.xlsx-Epi_GEMs-V1168
Genes (44): TCTN3, PTGER4, BEST1, LRRC14, AMN1, TMTC2, GON4L, ZNF688, ZKSCAN2, PPP1R35, TMSB15B, RIPK2, CD96, TXNRD1, ARK2N, ZNF506, YTHDF1, MALL, FBXO9, BCL9L, SAMD9, APOBR, DUSP4, CTDP1, RAI14, SLC2A11, ESYT2, FZD3, PTAR1, ZNF117, RNF169, EXOC1, CLASP1, ORC2, CES2, TMEM192, RBM10, ANKRD17, XKR8, NUP98, MAST3, CNBD2, MMAA, APOBEC3G

Column: pcbi.1010761.s009.xlsx-Epi_GEMs-V1169
Genes (44): SNX18, CMPK2, EP300, PTER, EPS15L1, BCAS4, PITPNM1, EIF2AK3, PDE4D, RIF1, NRDE2, VIRMA, HSD17B7, CEP170, GOLGA8A, NPTN, EGR3, FHIT, AP1G2, TET2, ATG2A, RAB21, PIGA, SMAD7, DNMT3A, PCIF1, FEM1A, LSM14B, HEY1, CPA3, ACTG2, UNC13D, NFKBIB, SNX13, PHTF2, ERO1A, USP33, RSKR, CDC14A, PLCG1, CAV1, RPS3A, TTC7A, ZNF225

Column: pcbi.1010761.s009.xlsx-Epi_GEMs-V1170
Genes (43): CGAS, SULF1, SNIP1, KIAA0586, DKK1, PPP6R2, INAFM1, NUSAP1, KDM3B, SIK3, SARDH, SERPINI1, MLXIP, TYMP, KDM5D, PITPNM1, WDR11, MLLT3, EGFL6, HYPK, AP1S3, ZNF765, COL5A2, DFFB, IP6K1, F8A1, ZNF181, PLXNA3, ALKBH6, RASA2, NFE2L3, WHRN, RCSD1, LCN2, FUCA1, UTY, DGCR2, KANSL1, PRKAA1, RAF1, PPTC7, TAF1C, KCNJ2

Column: pcbi.1010761.s009.xlsx-Epi_GEMs-V1171
Genes (46): EZH1, VPREB3, CCDC88A, SACM1L, TRMT6, NABP1, ANKS1B, TRPM7, NR2C2, CLCA2, DSTYK, H6PD, RALGAPA2, DDX60L, GPAT3, PDPK1, ZNF839, DERL3, NAB1, CNKSR3, AMDHD2, UBE4A, SDC4, TCF4, MEF2A, PCBP3, C1orf162, GADD45B, TNFRSF10A, LTBP4, HPS1, SERPINE2, C2orf68, LPAR2, SYMPK, UBE2S, LAMC1, MRPL1, TMEM33, GKAP1, USP33, NAGA, CBLL1, ATXN3, ZNF487, MAP4K2

Column: pcbi.1010761.s009.xlsx-Epi_GEMs-V1172
Genes (43): CTSO, PHF6, DPY19L3, ZHX3, ATP6V1A, FRMD8, ZBTB22, RB1, POGK, SLC35E3, TTC31, TRAPPC8, SLF2, CCDC28A, FXYD1, NPC2, PPP2R5A, NPC1, SYNC, DPF3, OSBPL10, DNHD1, SLC25A36, XPNPEP3, PHTF2, RPAP2, C1orf56, MLLT3, ADAM28, SH2D3A, BLTP3B, SLX4, HGS, SPSB2, ZNF432, RAP2C, TMPRSS11E, HNMT, CLSTN1, SEC24D, GIMAP5, UBN2, TMF1

Column: pcbi.1010761.s009.xlsx-Epi_GEMs-V1173
Genes (45): GRN, YJU2B, ARL8B, GNG8, ZSCAN25, CST7, ZNF419, ZFYVE27, CAPS, ZNF426, CSF2RB, RCBTB2, EDRF1, KIAA0586, TUBB2B, TMEM116, FAM217B, ODAD3, SULT1A3, IFT38, RPP21, RRAD, FRY, MYO15B, UFL1, RGCC, CCNA2, PBXIP1, MRE11, WIPF2, KDM5C, ZNF107, EPS8L1, SGSM3, TMEM131, PROSER1, ZNF668, AFAP1L2, PLA2G6, TMUB2, CMIP, IPMK, NAF1, SKIC3, CEP57

Column: pcbi.1010761.s009.xlsx-Epi_GEMs-V1174
Genes (45): RASGRP3, PRKCH, ZNF124, PCDH1, CENPC, LRRC37B, TLE3, DXO, H2AC6, ERRFI1, IRAK2, ZNHIT6, ZBTB1, PMS1, PGPEP1, MED1, PYGO2, GABRP, SLC35A1, MPV17L, ITGA10, GPX2, DYNC2I1, CRADD, AQR, DPYSL2, ENDOV, CSF2RA, HOOK3, SYMPK, B4GALT5, MAN2C1, SLC35E2B, AKTIP, ZNF738, GNB5, APOLD1, USF3, RCBTB1, TTC13, CCL8, SATB1, RBM14, SAMD1, SLC18B1

Column: pcbi.1010761.s009.xlsx-Epi_GEMs-V1175
Genes (43): FXYD1, MED13, DIS3, SCPEP1, FAM91A1, ZNF117, ZNF786, DCP2, HDAC9, TMEM40, ZNF217, PRKAR2A, MLYCD, COG8, FCHO1, UBXN7, H4C5, KLHL18, DYRK1B, GSK3B, ANKZF1, FICD, ZFHX3, SECTM1, TTC12, ADAM12, SETD1B, ZNF787, ZDHHC21, PDE3B, S100PBP, HIPK3, THUMPD1, CCDC71L, OSBPL11, MAP4K4, DMGDH, SETBP1, AMDHD2, DIPK2A, ANAPC1, KANSL3, NBPF19

Column: pcbi.1010761.s009.xlsx-Epi_GEMs-V1176
Genes (44): AEBP2, FNIP2, UBR2, TOM1, CTBS, USF1, PCMTD2, ENPP5, ID4, ZNF597, ABHD18, IL23A, XYLT2, ZNG1E, CLDN1, MTMR9, ZNF841, ARRDC3, RNF220, TPP2, CHD7, ZNF525, F8, BCL9L, APH1B, TMED8, MFSD11, IFI30, KIAA0232, ZNF766, PSMA6, BNIP3, VPS26B, CYB5D2, TCF4, AP5B1, APOLD1, BLNK, SPAG9, FYRD1, CRABP2, LY96, SUPV3L1, DYRK1A

Column: pcbi.1010761.s009.xlsx-Epi_GEMs-V1177
Genes (43): EHMT1, DENND6B, CCL22, TRIM5, FICD, CEP162, ERCC5, WDR89, TRUB1, RAB3GAP2, FAABTP, IL1RN, SYNC, BRAF, TNFRSF13C, GEM, MEF2D, MBOAT7, CXorf65, MAP3K7, ZNF514, CCR1, WDR82, PCID2, INO80B, GNPAT, ZDHHC6, PPWD1, SPATA6, POLD4, GPD2, REXO1, ACAP3, LIX1L, SMNDC1, ELP2, CNST, GATAD1, LINS1, LYVE1, CEBPA, RIN2, MXI1

Column: pcbi.1010761.s009.xlsx-Epi_GEMs-V1178
Genes (45): ZNF770, AGA, ICE2, MATN3, FAM53B, MGLL, CXCL12, LILRA4, TNF, H2BC15, ZNF764, MITF, TMEM131, CCNT2, NPIPB5, UBE2S, NPHP3, SLFN12, CKLF, VTI1A, WAPL, RAB4B, IDE, MMEL1, POLH, RRM2, NEDD9, SLC4A7, TMEM120A, DCP2, ACAD8, ALG12, SCYL2, TSLIG3B, USP38, NFX1, ZNF277, TRIM59, NAIP, SHPRH, HELZ2, S100PBP, SLC39A10, OPA1, COQ10A

Column: pcbi.1010761.s009.xlsx-Epi_GEMs-V1179
Genes (46): FADS3, ATP11A, SYNE2, PEX39, ZNF800, COG8, AMDHD2, PELI2, LYRM9, TLE3, NEK5, RBBP5, TCF7L2, H2BC5, SFI1, LPGAT1, DHX57, JAG1, LRBA, CASP10, SERTAD3, CBLB, HOOK3, CENPT, SERP2, SH2B1, TPSAB1, VIPR2, TPRN, EPHB6, LPCAT4, CNOT6, VPS8, TSLIG3B, CENATAC, SELE, BAZ2B, SNX9, AKR1C1, MYSM1, THAP5, CCDC91, CEP250, ALG11, MMS22L, HSD17B7

Column: pcbi.1010761.s009.xlsx-Epi_GEMs-V1180
Genes (43): LPCAT2, ASB1, OXNAD1, MANBA, HOPX, UFL1, TTPAL, HMGCS1, WDR89, PLPP5, LPAR5, HK2, KBTBD8, RAB5B, LYAR, HSDL1, SPHK1, USP33, SMIM8, TMEM245, GATD3, OMA1, UBE4B, GCNT2, MYLK, PAN3, CTHRC1, THRA, RETREG1, SOX17, PWWP2A, ZNF100, RAPGEF3, MSH3, TPRG1, LY6G5C, DRC12, RBBP5, RNFT1, MID1IP1, NBN, FHIP1B, PATJ

Column: pcbi.1010761.s009.xlsx-Epi_GEMs-V1181
Genes (45): SYNPO2, DENND1B, PTPRG, NPEPPS, RPRD1A, ECE1, ZHX2, HAL, COL19A1, IPMK, KIAA0319L, WDR27, TNIK, RNFT1, PIK3C2B, CEP78, GNA13, SLC11A1, VPS13C, RNPC3, ACSS1, URI1, TMEM71, MTREX, ARL5B, WDR83, INPP5K, ZNF586, FUT4, LRP3, XRN1, DGKH, COA6, DYRK1B, SLC37A3, ZNF703, ARL4C, PEX1, TP53I11, SKIC2, ZNF230, TLR6, ASPN, ATG9A, OGT

Column: pcbi.1010761.s009.xlsx-Epi_GEMs-V1182
Genes (44): BCO2, R3HDM1, GMCL1, EPG5, STXBP6, NBPF19, PELI3, INTS1, CEP78, TBP, ABCD4, IKZF3, ANGEL2, H2BC5, TUT7, NPEPPS, ITM2C, CD83, CGRRF1, TGFBRAP1, NFX1, FCF1, ZNF525, ZNF12, MAL, LYPD2, RALGDS, MDC1, MMP23B, PANK3, PANK4, MTMR4, PPM1A, TNFRSF10D, PNPT1, ZNF628, FAM219B, SCAMP4, PRR5, DCLRE1C, SPRR1B, DCTN4, SVIL, VPS53

Column: pcbi.1010761.s009.xlsx-Epi_GEMs-V1183
Genes (45): LYRM1, ECE1, OMA1, PHKA2, CDK11A, NEDD9, PRPF18, MTF1, EP400, PHKB, AGAP4, PPOX, ZBTB38, NSMAF, SYNPO, MIA3, PCNX4, SMARCC2, ENTPD1, SGMS1, ZNF544, CCL28, NTHL1, CD14, CMTM8, FBXO44, FCMR, PHF8, HPSE, VPS41, PWWP2A, CAPN15, NCOA3, GLE1, ITGA5, STX11, BCAM, NCBP3, PURA, AHR, CTC1, RDH13, ZNF407, EPHX2, WIPF2

Column: pcbi.1010761.s009.xlsx-Epi_GEMs-V1184
Genes (44): ZNF254, PTP4A3, ALDH3A1, RIN3, AP5Z1, ITPR1, LAMB2, ACTN1, SIN3A, PRPF39, COL4A1, GLIPR2, ADAM17, NBPF3, HERC1, SMG5, VPS53, RFX2, CPSF2, DOP1B, GDAP2, GTF2H2, UBR2, AREG, XRCC4, SMIM8, FLT1, KMT5C, HERC4, MRI1, ATP10A, SESN2, KLHL25, TBC1D24, CDH13, TAPT1, NBPF15, FRS3, TRAPPC8, AGK, ABCC1, GRB10, TUBB2A, ZNF333

Column: pcbi.1010761.s009.xlsx-Epi_GEMs-V1185
Genes (42): ELK4, GCLC, TLNRD1, UGCG, GCC1, ADAM28, SZT2, NFKBID, POM121C, PIGN, KIAA2013, DYNLL2, PLCB1, ZNF799, DNAJC27, GEMIN7, CKB, SP2, LPAR6, COG1, ZNF324, CDHR3, SCYL2, RORA, SOS1, SBF2, SERPINB8, CERT1, ZFP91, KREMEN2, SPIN2B, EDN1, GNG4, CALD1, S100A14, FBN2, RASA1, PANK3, MMEL1, GJA1, CLDND2, PTER

Column: pcbi.1010761.s009.xlsx-Epi_GEMs-V1186
Genes (43): GOLGA7B, CAV2, SOSTDC1, PCSK5, CERT1, C1R, SIPA1L3, ACER3, LLGL2, TMEM135, CXXC5, DHX38, PABIR3, KPNA5, TMEM33, CEPT1, SNCG, RPGR, CRTC2, FGFR1, BICD1, PIK3R3, BIRC3, ZNF394, CREBBP, FEM1C, SH3YL1, ZNF821, NACA2, FIG4, MEF2D, POC5, MGA, PHF21A, MTMR12, ZMYND11, RABEP2, RAMP2, GRIPAP1, ZBTB2, WWP1, TRERF1, UXS1

Column: pcbi.1010761.s009.xlsx-Epi_GEMs-V1187
Genes (44): DIPK2A, FSD1, SETD5, SRGAP3, INO80D, SETD1B, NUP214, SSBP3, VPS50, NUP160, SLCO2B1, XIAP, TOR1AIP1, C9orf72, NCOA6, SERAC1, LGALS8, PIAS3, TNRC6A, NBN, USP33, LIPE, SCGB3A1, CCNG2, PACS1, CMTM2, CPD, HIP1R, HYAL2, PTP4A3, XPO6, TENT5C, EPHA4, PRKCE, ATXN7, UBE4B, DAB2, CCNYL1, GATD3, TNK2, QRICH1, ARRDC2, WHAMM, LDLR

Column: pcbi.1010761.s009.xlsx-Epi_GEMs-V1188
Genes (47): TCFL5, ARHGAP1, CCL4L2, SLC71A2, SNX29, PDGFRL, PFKFB3, KDM1B, RECK, FDXACB1, CAPN12, SENP3, KIAA1143, PSTPIP2, TMEM127, LZTR1, SPAG9, TMEM170A, NLRC5, ANKRD17, ACSS1, TNFAIP3, ZNF814, CHD8, CCP110, VMAC, ZNF362, RASA3, YTHDC2, RCHY1, ZNF677, TMEM60, CCL7, SLC25A40, POC1B, HEXD, KDM4C, MEX3C, PDLIM5, DMXL1, LAMP3, NVL, DENND3, RPS6KA4, TFE3, IST1, THY1

Column: pcbi.1010761.s009.xlsx-Epi_GEMs-V1189
Genes (47): ANKRD49, IL1R1, XPC, HS3ST3B1, STEAP2, RBM10, RPRD1B, BNC2, FBXO38, SMIM14, SPATA20, KDM4B, VPS13D, BRD9, TAF3, TNS2, NKRF, FBXO28, INAFM1, RYBP, PIK3AP1, MED16, CEPT1, TOB1, CENPF, ADAMTS1, SPRY1, TOGARAM1, GRAMD4, UBE4B, AFTPH, NISCH, BCL2L11, KYNU, EMILIN1, ZNF875, LY75, POMT1, CCR2, PCSK1N, AGO4, MNMIP1, TPP2, ZNF814, EIF5A2, UGDH, PRCD

Column: pcbi.1010761.s009.xlsx-Epi_GEMs-V1190
Genes (46): TMEM88, BORCS5, WHAMM, ATP10D, EXD3, COG5, FANCA, ENPP2, EHBP1L1, FAAP100, AGPAT3, TRPV2, NMT2, REM2, CXCR5, CCDC7, TAB3, MTO1, OGG1, NRIP1, PLEKHM1, PRCD, BAG5, LYZ, SMKR1, ALG6, PLCG1, RANBP9, USP7, CD101, CPEB4, UBR3, PILRB, ATG16L1, ZNF7, CREM, ACKR3, TAPBPL, H2AC8, SDE2, PROCA1, PGAP3, VPS37B, FAM76A, MFSD11, C2orf68

Column: pcbi.1010761.s009.xlsx-Epi_GEMs-V1191
Genes (47): BRPF3, DAPK1, EXOSC6, RCOR1, UBXN2A, TUBD1, WDR6, RAB20, MTMR9, TMEM182, ZNF276, EPHA2, ZNF267, ZNF414, CPD, MCTP1, ZNF562, IGFBP7, UBR2, EVI5, SLC46A3, NLK, ZNF507, ABR, DHRS9, HEATR1, PCLAF, HSDL1, SLC38A9, CCDC28A, ZNF264, THBS1, RNF113A, FAM8A1, PATZ1, XIAP, PLPPR2, ELL, CTC1, MINDY2, TCN2, ABCB10, HMG20A, RGL4, KPNA6, CSNK1G3, GGT5

Column: pcbi.1010761.s009.xlsx-Epi_GEMs-V1192
Genes (45): MRPL53, SMARCA2, TRRAP, DUSP23, PAQR7, MAPK14, PLAAT2, IL6, ADGRL2, ARFGEF1, QRICH1, PRPF18, C3orf38, AMFR, ARHGAP17, C11orf21, GPR155, NT5C2, GIGYF1, RNF14, TMEM267, FNDC3A, MTFP1, STS, MZF1, ZNF282, ARHGEF7, LGALS8, NBEAL2, F8A1, STK38L, ETV6, CYB5D2, GON4L, LYRM7, RTP4, POLI, SATB1, PHF3, GPR141, SCX, ATP2A3, SPTY2D1, DIS3L2, BEX4

Column: pcbi.1010761.s009.xlsx-Epi_GEMs-V1193
Genes (43): ZNF10, ACOT4, PPP6R2, C1orf56, SAMD9L, TSPOAP1, TAF13, SEC16A, PGM2L1, ACSL4, ALDOC, RNF38, SFMBT2, PRKAA1, HGSNAT, SP3, ANKRD27, MAN2A1, MFSD8, TCTA, PTN, FAM53C, COX18, MAGT1, ZNF28, S100A7, SCYL3, CEP290, SMAGP, MIDN, DUSP6, CRY1, C18orf32, SERPINB2, S100A11, PSMA6, FAIM2, MYL9, PLPP3, MYD88, ANTXR2, TLR6, PRDM1

Column: pcbi.1010761.s009.xlsx-Epi_GEMs-V1194
Genes (43): DHX8, PCMTD2, ATF7IP2, IFI44, TMEM191B, ETV3, IFI27, ARID4A, HERC5, NUP107, RLF, ARMC5, TCP11L2, ZBTB7B, RNF24, STYX, RPAP1, H2AC20, MMD, SAP25, MXD1, RBP7, SLC17A5, TTC38, STS, BRD3, VPS13D, KCNN4, HELZ2, HINFP, RGS2, PRKACA, RXRA, CUTC, PLPP1, CACNA2D3, STAM2, H2AC25, FAM24B, RPS3A, CLASRP, ZNF559, AP5Z1

Column: pcbi.1010761.s009.xlsx-Epi_GEMs-V1195
Genes (46): CCDC184, ITGAE, NTNG2, ZNF678, FBXO46, HAMP, IKBKB, ECHDC2, EXOC1, PTPRN2, SMNDC1, LMBR1L, PCNX2, SNX22, TSPYL2, DHX38, RASSF3, LRRC28, ABLIM1, ADAM15, ANAPC1, SPNS2, RSKR, PTPN9, CHFR, TENT4B, NCF2, FOSB, ZEB2, ZFC3H1, PTAR1, ZNF273, SENP5, RAD51D, RECQL, SKIC2, UBXN2A, PARP4, CREB5, GTF2IRD2, KLK11, KLF4, PUM2, ZNF544, SPNS3, PTP4A3

Column: pcbi.1010761.s009.xlsx-Epi_GEMs-V1196
Genes (45): SNRNP48, NRGN, IKBKB, TNFRSF4, CST6, TRPV2, POLR2M, DIDO1, RAB3GAP1, EXOC6, EFNA5, YOD1, PILRA, TLE1, PUM2, TFRC, PPP1R12C, BANP, RAB1B, CAPN7, TOR1AIP1, NNT, NABP1, EGFL7, HECA, ZNF671, SLC24A1, TRIM35, ENO3, ZNF562, COL6A2, HUWE1, CH25H, STAT2, STRN4, MDFIC, NLRP1, TSLIG3C, DENND4A, LCAT, CHD8, NRAS, ZNF44, CFAP410, PLAGL2

Column: pcbi.1010761.s009.xlsx-Epi_GEMs-V1197
Genes (46): TTC33, BMPR2, STX17, TTC38, MAP3K10, CGAS, CENPT, SKIC3, THBS1, LRRC58, IL6R, ZNF76, SETD7, SPTBN1, LTB4R, PURB, ISG20, POFUT2, HERC2, HPS1, SLC16A4, DUSP22, FHIP2A, PAQR3, SLC37A3, HPS4, FRMD3, CMTR2, KIAA2013, LRP2BP, AP1S3, UBE4A, FNDC3B, IGLL5, PGGT1B, EIF3C, PROSER1, PRKRIP1, ECHDC2, ZNF430, CLCN6, VAMP1, ZNF548, XPO4, TSHZ3, GGA3

Column: pcbi.1010761.s009.xlsx-Epi_GEMs-V1198
Genes (43): SERPINB13, MSH3, TMEM158, RHBDF2, R3HDM1, GABPA, CUL3, SYNPO, CAMTA2, INPP5B, MFHAS1, BRD1, BLVRB, UBXN2A, CUL2, WIPF2, C1orf54, PCOLCE2, STAT4, EDEM1, NR2C1, POGZ, PRPS1, ZNF430, UMAD1, PARP8, ZNHIT6, MTMR10, GTF3C1, MKNK1, HGS, NEIL2, ZKSCAN8, FHIP1B, C15orf40, SUPT3H, KRIT1, GATAD2A, ACSL1, SLC6A16, SLC40A1, SNX29, ELK3

Column: pcbi.1010761.s009.xlsx-Epi_GEMs-V1199
Genes (46): ZNF641, PPP1R35, NUAK2, OGFRL1, RASGRP3, SWSAP1, MACC1, CPEB3, SBF2, KIAA0825, TMEM154, RSAD1, AHCYL2, ZNF587, TBC1D10B, AKT2, IRF2BPL, MXI1, CHMP6, TAOK2, SYNJ1, TNIP3, PPM1A, USP22, PAPOLG, ANKRD42, ZNF721, SAMD4B, ARHGEF3, RBM27, SNAP47, ZC3H12D, ALDH1A1, LDLRAP1, CLCA4, TNRC6A, PCYT1A, ATP9B, ITCH, GTF2IRD2, NBEAL2, MARF1, STX3, SELENOO, ST6GAL1, AOAH

Column: pcbi.1010761.s009.xlsx-Epi_GEMs-V1200
Genes (44): CNTRL, ANKRD35, BRCC3, SLC35E1, SLC60A2, NACA2, SPATA6, EPHB6, RFX7, GOLM2, CSF2RA, OTUD5, ZBTB35, ZNF467, FILIP1, FOXN2, ARHGAP29, GADD45A, MYO15B, IL13RA2, YPEL1, CPE, ISLR, PDE9A, PRR14L, PPP3CB, PCED1A, FMOD, SHISA2, MAP3K14, CLOCK, YTHDC2, TRPS1, PRKCA, MYD88, NUP43, ADAT2, CHST15, MYADM, MT1X, TMPRSS11A, STAG1, KBTBD2, CNFN

Column: pcbi.1010761.s009.xlsx-Epi_GEMs-V1201
Genes (41): ZNF526, CLN8, MT1F, BAG5, ABHD17A, TBCCD1, CFH, HDDC3, ARHGAP18, ARHGAP1, SEC23IP, H2AC6, FOXP4, WWC3, PIK3C3, SPOPL, RGS14, DDX10, ZNF426, NBPF9, MALT1, USP9Y, IL2RA, ZNF585A, GAPVD1, IL1R1, MAML3, NUP214, CD79A, SUPV3L1, PRKAA1, SOX4, AMMECR1, SYNC, MTREX, ZNF611, CTBS, ABHD2, CHD3, PRRT2, ATF7IP2

Column: pcbi.1010761.s009.xlsx-Epi_GEMs-V1202
Genes (44): IGF1, IL1R1, UCHL1, EHMT2, NT5C3A, CCDC159, INSR, ZNF302, ABHD14A, NELL2, ZMYND11, SLC2A6, TAB2, OGT, BCL2L14, DMXL2, ITIH5, KIF1B, MICU2, WDR59, DDX3Y, SOX17, TRUB1, ZNF200, MAL, MLLT11, SDC4, ZBTB7B, ZNF841, KRTDAP, EAF1, TNKS, ACACB, ZNF644, BCL3, YY1AP1, KLC1, ABCB10, USP10, PPP1R35, SOCS2, KLF16, ATOSA, MTRFR

Column: pcbi.1010761.s009.xlsx-Epi_GEMs-V1203
Genes (46): TMUB2, ANKRD52, INTS1, AP5Z1, ACAP3, ZNF808, PTPRG, DDX39B, EEIG2, RRM2, PHAF1, KIN, ADAM19, DGKA, FNIP2, NABP1, EML4, CIPC, PDIK1L, ZNF320, TIA1, CRTC3, SATB1, MT1X, RYBP, LTBP4, ERN1, DEPP1, CD40, CDKN2D, DNAAF2, AASDH, NFX1, CREM, KDM5C, TMPRSS11E, ZNF841, TRAF5, PITPNM2, NPEPL1, CEP295, KMT2D, MFGE8, TNNT1, TMEM135, INSR

Column: pcbi.1010761.s009.xlsx-Epi_GEMs-V1204
Genes (47): OASL, COCH, RALGPS2, IRF2BP2, SNRNP48, CD200, FEM1A, DGKE, RHCG, BEX4, EXOC1, PDS5B, MMP13, H2BC15, LDLRAP1, ANKHD1, SP140L, TMEM168, CREB1, RFLNB, MTMR6, FICD, ZMYM3, CPM, STX16, RNF170, CCNT2, MYD88, HIF1AN, PIK3R3, CFB, CAMKK2, NAA16, DGKA, AGK, MX2, WASHC1, ZNF652, ZNF586, AARSD1, TCHP, OSCAR, NTNG2, SOCS1, ZNF573, ZBTB20, SUGP2

Column: pcbi.1010761.s009.xlsx-Epi_GEMs-V1205
Genes (43): MKI67, VWA1, ARB2A, FHIP1B, SPRR2B, ZNF12, ZNF280B, KIAA2013, PROX1, ZBTB20, DCP2, SAMD9L, STARD3, H2AX, STRN, CSNK2A2, NT5C2, USP24, WASHC1, ZNF776, NRROS, ZNF891, OASL, ZNF316, GJB2, KIAA0930, CAPN15, AGAP2, PARP6, SPINK5, ANKRA2, BAZ2B, ACADSB, CDKN2AIP, JUN, RUFY1, EEIG1, UTY, PCLAF, STEAP2, SMIM8, SNTB2, KCTD12

Column: pcbi.1010761.s009.xlsx-Epi_GEMs-V1206
Genes (47): PUS7L, DDX60L, DENND2D, PLCB1, FST, DUSP22, LLGL2, CCDC30, FAM174B, RASA2, NSF, IFIT2, SNX14, PPM1N, PLBD1, TXNRD1, MKI67, TACSTD2, FRY, UBE4B, GALNT2, ZNF597, EME2, BLTP1, FLT4, MIDN, SCN3B, FRMD3, AP5B1, CDK19, ZNF324, RAB9A, HIVEP2, BST1, MGRN1, STX3, ANKDD1A, STK11, H4C3, DCAF5, FEM1B, CD83, IL12RB2, IL17RA, SPATA2L, ZNF518A, NUDT7

Column: pcbi.1010761.s009.xlsx-Epi_GEMs-V1207
Genes (46): F8A1, DCAF16, HES1, PRSS8, PCYT1A, RHOT1, GALNT2, EFHC1, ZNF559, AKT2, HSF4, MT1M, ABHD13, HCAR2, SAMD4A, MRPL10, AREL1, RUFY1, AMFR, MLXIP, GPRASP1, STAT6, DPY19L3, EEIG1, ZNF75A, CHERP, SPRR2F, CTDP1, SNX13, AGPAT3, AKAP8, HINFP, SNIP1, CLASP2, CPE, DICER1, IFI44, ZNF551, ACVRL1, C2orf68, RNF103, KLHL18, SERPINH1, LYRM7, C20orf204, SERTAD3

Column: pcbi.1010761.s009.xlsx-Epi_GEMs-V1208
Genes (45): NIPAL3, PXN, SULT1A3, EED, C2orf76, UNK, ZNF684, RIN2, RPL3, TPCN1, DENND4C, RBM12, FXYD3, ULK3, SLC17A5, YOD1, SARM1, MAP2K7, KIN, IL36RN, KPNA2, MTSS1, PIBF1, TIA1, GALNT2, MSH3, ZNF350, TMCC3, USP32, RAB8B, PRKAB2, AVL9, LRRC27, RASGEF1B, MAVS, RBM15, CCDC102B, TAOK1, ZNF624, INSR, MMEL1, CA13, LAPTM4A, STAT6, TCEAL9

Column: pcbi.1010761.s009.xlsx-Epi_GEMs-V1209
Genes (42): NOXA1, LRRC37B, ADPRM, BKGD, AGAP9, FASLG, ATOSA, VPS13D, ERAP1, KANK3, RABGEF1, SGK3, MDM4, R3HDM1, DIDO1, SETBP1, BBIP1, TRMT10C, UHRF2, LMBRD2, VTI1A, GPC3, RNF44, NLRC5, AGO4, ZBTB43, KRABD5, GTF3C1, ZNF48, SUZ12, CXCL14, CPSF7, DNAJA4, RMDN2, SOCS7, ADAP1, SLFN13, HIPK3, TMEM168, STX12, CASC3, STRN3
